Source: Rummagene, which extracts columns of genes from supplementary tables. Genes are given as human symbols even where the study used another organism, and not in the table's order.

Genes (11): ATP5PF, F10, F11, F12, F2, F3, F5, F7, F8, F9, MAMLD1
Column: MGG3-10-e1992.nxml--Family
Caption: by ExonPrimer Software. PCR products were purified using the Exo‐SAP PCR Clean‐up kit (Table **1**)  Clinical manifestations of the studied Egyptian primary hyperoxaluria (PH) patientsF1F2F3F4F5F6F7F8F9F10F11F12F13F14F15F16F17F18F19F20F21

Paper: PMC9356549
